Source: Rummagene, which extracts columns of genes from supplementary tables. Genes are given as human symbols even where the study used another organism, and not in the table's order.

Genes (5): CAMP GAPDH ICAM1 ITGAM TYROBP
Column: 41598_2021_Article_86207.nxml--Gene
Caption: these experiments were designed by Sangon Biotech (Shanghai, China) and are detailed in Table **3**  PCR primers for quantitative real-time PCRITGAMCAMPTYROBPICAM1GAPDH

Genes (307): ACP3 ACSL1 ADAP2 ADGRE2 ADGRE3 ADGRG3 ADIPOR1 ADM AGO2 AGT AIF1 ALDH1A1 ALDH2 AMPD2 ANKRD22 ANXA3 AOAH APLP2 AQP9 ARHGEF40 ARL5B ASGR2 BCL2A1 BCL6 BEST1 BLVRB BRI3 BST1 C5AR1 C9orf72 CAMP CASP5 CATSPER1 CCL20 CCL4 CCR1 CCRL2 CD14 CD163 CD1D CD300LF CD33 CD36 CD83 CD86 CDA CDKN1A CEBPA CEBPB CEBPD CFD CFP CHI3L1 CHST15 CLC CLEC12A CLEC1A CLEC4A CLEC4D CLEC4E CLEC7A CMTM2 CPD CPPED1 CPVL CREB5 CSF1R CSF2RB CSF3R CSRNP1 CST3 CSTA CTSD CTSS CXCL1 CXCL16 CXCL2 CXCL8 CXCR1 CXCR2 CYBB CYBRD1 CYP1B1 CYP4F3 CYSTM1 CYTH1 DAPK1 DDIT3 DEFA4 DGAT2 DOK3 DRAM1 DUSP1 DUSP6 DYSF EGR1 EGR3 ENTPD1 EPB41L3 ETS2 FBP1 FCER1G FCGR1A FCGR2A FCGR3B FCGRT FCN1 FFAR2 FGL2 FGR FOLR3 FOS FPR1 FPR2 FTH1 FXYD6 G0S2 GAB2 GABARAPL1 GADD45B GAPT GASK1B GBGT1 GCA GK GLUL GNS GPR84 GRN GZMB H2BC21 HAL HCAR3 HCK HHEX HK3 HMOX1 HP HPSE HSPA6 ICAM1 IER3 IFIT2 IFIT3 IFNGR2 IGFBP7 IGSF6 IL13RA1 IL1B IL1R2 IL1RN IMPA2 IRAG1 IRAK3 ITGAM JDP2 JUN KCNJ15 KIF13A KLF4 KLHDC8B KRT23 KYNU LILRA1 LILRA2 LILRA5 LILRA6 LILRB1 LILRB2 LILRB3 LIN7A LPCAT2 LRG1 LRRC25 LRRK2 LST1 LTF LY96 LYL1 LYN LYZ MAFB MAFF MANSC1 MAP3K8 MARCKS MBOAT2 MBOAT7 MCEMP1 METRNL MGAM MME MMP9 MNDA MPEG1 MPP1 MS4A14 MS4A4A MS4A6A MS4A7 NAMPT NCF1 NCF2 NFE2 NFIL3 NFKBIA NFKBIZ NLRP12 NLRP3 NME8 NOD2 OLIG1 ORM1 OSCAR P2RX1 P2RY13 PCTP PDE4B PECAM1 PELI1 PI3 PILRA PLA2G7 PLAU PLAUR PLBD1 PLEK PLEKHO2 PLXDC2 PPIF PPP1R15A PRAM1 PRKCD PROK2 PRRG4 PTAFR PTGS2 PTPN12 PTX3 PYGL QPCT RAB31 RAB32 RALB REPS2 RGS2 RIN2 RNASE2 RNF144B RNF175 RNF19B RTN1 RUBCNL S100A12 S100A8 S100A9 S100P SAMSN1 SAT1 SIGLEC5 SIRPB1 SIRPB2 SLC15A3 SLC22A4 SLC25A37 SLC31A2 SLC7A7 SLCO4C1 SLPI SPI1 SRXN1 STEAP4 SULF2 SYK TBC1D8 TBXAS1 TFEC TGFBI THBD THBS1 THEMIS2 TIMP2 TLR1 TLR2 TLR4 TLR5 TLR8 TM6SF1 TMEM176A TNF TNFAIP2 TNFAIP6 TNFRSF10C TNFSF13 TREM1 TUBB6 TYROBP VASP VCAN VNN1 VNN2 VSIG4 VSTM1 WDFY3 ZEB2 ZFP36 ZNF385A
Column: 41598_2021_86207_MOESM5_ESM.xlsx-Sheet1-Additional_file_Tables_S3_Total_of_309_genes_in_the_magenta_module
Caption: Supplementary Table S3

Genes (2400): AAMP ABCA1 ABCA13 ABCA5 ABCA7 ABCB1 ABCB10 ABCF1 ABCF2 ABHD2 ABHD5 ABHD6 ABI2 ABI3 ABI3BP ABLIM1 ABTB1 ACAA1 ACAA2 ACAD9 ACADM ACADSB ACAT1 ACO1 ACOT4 ACSL1 ACSL4 ACSL5 ACSL6 ACSS1 ACSS2 ACTL6A ACTN1 ACTR1B ACTR6 ACVR2B ACVRL1 ADA ADAM8 ADAM9 ADAMTS19 ADARB1 ADCY4 ADCY9 ADH5 ADIPOR1 ADK ADM ADORA3 ADRB2 ADSL AFG2A AGA AGBL2 AGMAT AGPAT2 AGPAT5 AGTRAP AHSA1 AIF1 AK2 AK3 AK5 AKAP1 AKAP13 AKR1B1 AKR7A2 AKT3 ALDH2 ALDH3A2 ALDH3B1 ALDH6A1 ALG1 ALG8 ALKBH2 ALKBH3 ALKBH8 ALOX5 ALOX5AP ALPL AMBN AMMECR1 AMOTL2 AMPD2 ANAPC10 ANAPC5 ANGEL1 ANGPT1 ANK3 ANKH ANKMY2 ANKRD16 ANKRD22 ANKRD27 ANKRD33 ANKRD46 ANKS1A ANPEP ANXA3 AOAH AOC2 AOC3 AP1G1 AP1G2 AP4S1 APEX1 APEX2 APIP APLP2 APOBEC3F APOBEC3G APOD APOL3 APRT AQP1 AQP3 AQP9 AQR ARAF AREG ARF1 ARG1 ARHGAP19 ARHGAP24 ARHGAP26 ARHGAP6 ARHGAP9 ARHGEF6 ARID3B ARID5A ARIH1 ARL1 ARL10 ARL11 ARL13B ARL2 ARL2BP ARL5B ARL6 ARL6IP5 ARL8A ARMC1 ARMCX5 ARRB2 ARRDC4 ARV1 ASAH1 ASF1A ASGR1 ASGR2 ASPH ASTE1 ASXL2 ATAD1 ATF3 ATF7IP2 ATG16L2 ATG3 ATG4C ATG7 ATG9A ATG9B ATIC ATM ATP11A ATP11B ATP13A1 ATP2B4 ATP6V0A1 ATP6V0B ATP6V0C ATP6V0D1 ATP6V1B2 ATP6V1G2 ATP8B2 ATP8B4 ATPAF1 ATXN10 ATXN2 AUTS2 AVEN AXL AZIN1 B3GALT2 B3GALT6 B3GNT5 B4GALT1 B4GALT5 BACH1 BACH2 BANF1 BASP1 BBS2 BCAS4 BCAT1 BCAT2 BCKDHB BCL10 BCL11A BCL11B BCL2A1 BCL2L11 BCL2L13 BCL9 BCL9L BCS1L BDP1 BET1 BET1L BFAR BGN BICD1 BIN1 BLNK BMP2 BMP6 BMPR1A BMX BNIP3 BNIP3L BOLA3 BPNT1 BRI3 BRMS1 BST1 BTG1 BTG2 BTLA BTN3A2 BTN3A3 BYSL BZW2 C11orf24 C12orf43 C12orf60 C14orf119 C17orf67 C19orf12 C19orf33 C3orf18 C3orf52 C5AR1 C8orf33 C9orf72 C9orf85 CA4 CA5B CACNA1E CALCRL CALD1 CALM1 CALML5 CAMK2N1 CAMKK2 CAMP CAMSAP1 CAMTA1 CANT1 CAPN12 CAPNS2 CAPZA2 CARD11 CASK CASP5 CASP6 CASP8 CASP8AP2 CASP9 CATSPER1 CAV2 CBFA2T2 CBR1 CBR4 CBX4 CBX5 CCDC15 CCDC25 CCDC28B CCDC9 CCIN CCL18 CCL20 CCL4 CCL5 CCND2 CCNL1 CCPG1 CCR2 CCR5 CCR6 CCR7 CCR9 CCRL2 CD14 CD160 CD163 CD177 CD19 CD1C CD1D CD2 CD200R1 CD22 CD28 CD300LB CD300LF CD33 CD34 CD36 CD3E CD3G CD40 CD40LG CD47 CD53 CD55 CD6 CD72 CD79B CD8A CD96 CDA CDADC1 CDC16 CDC25B CDC34 CDC37 CDC42 CDC42EP4 CDCA4 CDIN1 CDK10 CDK2AP2 CDK4 CDK5R1 CDK6 CDK7 CDKN1A CDKN2D CDV3 CEACAM1 CEACAM21 CEACAM3 CEACAM4 CEACAM8 CEBPA CEBPB CEBPD CEP192 CEP68 CEP70 CEPT1 CETN3 CFAP68 CFB CFD CFH CH25H CHCHD1 CHCHD4 CHCHD6 CHD1 CHD2 CHD6 CHD9 CHI3L1 CHI3L2 CHM CHMP1B CHMP4B CHRNB1 CHST12 CHST13 CHST2 CHUK CIAPIN1 CIRBP CISH CKAP4 CKAP5 CKS1B CLCC1 CLEC12A CLEC12B CLEC1A CLEC2D CLEC4A CLEC4D CLEC4E CLEC5A CLEC7A CLIC3 CLIC5 CLMN CLTCL1 CLU CLYBL CMTM2 CMTM6 CNGA4 CNOT6L CNOT7 CNR1 COG2 COG6 COL18A1 COL4A1 COL4A2 COL7A1 COL8A1 COLQ COMMD1 COMMD3 COMMD6 COMTD1 COPA COPS2 COPS6 COPS7B COPZ1 COQ10A COQ2 COQ3 COQ5 COQ7 CORO1C COTL1 COX10 COX7A1 COXFA4L3 CPAP CPD CPEB2 CPEB4 CPVL CPXM2 CR1 CR2 CRABP2 CREB3L2 CREB5 CREBBP CREBL2 CREG1 CREM CRIP1 CRISPLD2 CROT CRTAC1 CRTAM CRYBA2 CRYGS CRYZ CRYZL1 CSF2RA CSF2RB CSF3R CSNK1D CSNK2B CSTA CSTF2 CSTF3 CTDP1 CTNNA1 CTNNAL1 CTNNB1 CTSC CTSD CTSG CTSS CTSW CTSZ CUEDC1 CWF19L1 CX3CR1 CXCL1 CXCL16 CXCL2 CXCL3 CXCL6 CXCR3 CXCR6 CXXC5 CYB561 CYB561D2 CYB5A CYBA CYBB CYBRD1 CYFIP2 CYP1B1 CYP27A1 CYP2E1 CYP2R1 CYP4F2 CYP4F3 CYP4V2 DAAM2 DAB1 DAD1 DAPK1 DAPK2 DAXX DAZAP2 DBP DBT DCAKD DCLRE1A DCP1B DCP2 DCST1 DCTD DCTN4 DCTN6 DCUN1D4 DDIT3 DDIT4 DDN DDX10 DDX18 DDX31 DDX3Y DDX46 DDX55 DDX56 DECR2 DEDD2 DEFA4 DENND1A DENND2D DENND3 DET1 DEXI DFFA DGAT2 DGKG DHPS DHX40 DHX8 DICER1 DIP2C DLG3 DMRTA1 DMXL2 DNAH17 DNAJA3 DNAJB12 DNAJC16 DNAJC19 DNAJC3 DNAJC9 DNMBP DNMT1 DNPEP DOCK10 DOCK4 DOCK5 DOCK9 DOK3 DOK4 DOLPP1 DPAGT1 DPEP3 DPH2 DPH5 DPP4 DPP7 DPY19L4 DRC2 DRC9 DRD3 DRG1 DSC2 DTWD1 DTX1 DTYMK DUSP1 DUSP10 DUSP4 DUSP6 DUSP7 DUT DYNC1I2 DYNC2I1 DYNLT1 DYRK2 DYRK4 DYSF E2F5 EAF1 ECE1 ECHDC2 ECHDC3 ECHS1 EDF1 EDIL3 EDN1 EEA1 EFEMP1 EFEMP2 EFHD2 EFNA4 EGR1 EGR2 EGR3 EHD2 EI24 EIF1 EIF1AY EIF1B EIF2B2 EIF2S3 EIF4B EIF4G3 EIF5A2 ELAPOR2 ELF1 ELF2 ELL2 ELMO1 ELN ELOVL4 ELOVL6 ELP3 ELP4 EMCN EMG1 EMP1 ENC1 ENDOG ENOSF1 ENTPD1 EOMES EP400 EPAS1 EPB41L3 EPHA4 EPHB4 EREG ERF ERGIC1 ETF1 ETS2 ETV3 ETV6 EVI2B EVI5 EVL EXOC2 EXOC7 EXOSC10 EXOSC2 EXOSC3 EXOSC5 EXOSC6 EXT2 EXTL3 F5 FAM107A FAM111B FAM3C FAM50B FAM53C FAM8A1 FAM91A1 FANCE FANCF FAP FARS2 FASLG FBLN5 FBN2 FBP1 FBXL13 FBXL14 FBXL16 FBXL4 FBXL5 FBXO21 FBXO22 FBXO31 FBXO33 FBXW7 FCAR FCER1G FCGR1A FCGR2A FCGR3B FCGRT FCN1 FCRL2 FCRL3 FEM1C FES FEZ1 FFAR2 FGD4 FGD5 FGF2 FGF9 FGL2 FGR FHL1 FKBP5 FLAD1 FLOT1 FLOT2 FLT1 FLT3 FLT3LG FMNL1 FMNL3 FN1 FOLR3 FOS FOSB FOSL2 FOXB1 FPR1 FRAT2 FREM3 FSAF1 FTH1 FTSJ1 FUNDC1 FURIN FXYD6 FYCO1 FZD3 G0S2 G6PD GAA GAB1 GAB2 GABARAPL1 GABRA4 GADD45A GADD45B GADD45G GAL3ST4 GALK2 GALM GALNS GALNT11 GALNT12 GALNT14 GALT GART GAS7 GATA2 GATA3 GATA6 GATAD1 GBGT1 GBP3 GBP4 GCA GCDH GDF11 GDI1 GEMIN4 GEMIN5 GEMIN6 GFI1 GIMAP1 GIMAP4 GIMAP6 GIMAP7 GIMAP8 GIPC1 GJA1 GJA10 GJA5 GJB6 GK GLA GLCCI1 GLCE GLG1 GLIS1 GLO1 GLRA1 GLS GLT1D1 GLUD1 GLUL GMEB1 GMIP GMPS GNA13 GNA15 GNAI2 GNAI3 GNAQ GNB2 GNB4 GNG3 GNG5 GNGT2 GNPDA1 GNPDA2 GNPNAT1 GOSR2 GPBP1L1 GPD1L GPKOW GPM6B GPR160 GPR162 GPR174 GPR18 GPR27 GPR31 GPR4 GPR68 GPR84 GPRASP3 GPRC5D GPS1 GPX3 GPX7 GRINA GRIPAP1 GRM2 GRN GRPEL2 GRSF1 GRWD1 GSN GSPT2 GSS GSTK1 GSTM1 GSTM2 GSTM4 GSTO2 GTF2E1 GTF2H5 GTPBP1 GZMA GZMK GZMM HAL HBEGF HBP1 HCK HCST HDAC1 HDDC2 HDDC3 HDHD3 HECW2 HEG1 HEMK1 HIBADH HIBCH HIGD2A HINT2 HIPK1 HIPK3 HIRIP3 HIVEP1 HK2 HK3 HKDC1 HLA-DOA HLA-DOB HLCS HMG20A HMGB2 HMGCR HNMT HOXB2 HP HPCAL4 HRAS HRH4 HS3ST3B1 HS3ST4 HSD11B1 HSD17B4 HSD17B8 HSD3B7 HSPA6 HSPE1 HSPG2 HSPH1 HTRA1 HYAL1 HYI HYLS1 ICAM1 ICAM2 ICMT ID1 IDH3A IDI1 IDS IER2 IFNGR1 IFNGR2 IFRD1 IFT38 IFT54 IGF1R IGF2R IGFBP7 IGSF6 IL10RA IL13RA1 IL1A IL1B IL1R1 IL1R2 IL1RAP IL1RN IL22 IL22RA1 IL23A IL23R IL27RA IL32 IL4I1 IL4R IL6 IL6ST IL7 IL7R IMMP1L IMP3 IMPA2 IMPDH1 IMPDH2 INA INPP4A INPP5A IPO4 IPO9 IQSEC1 IRAG1 IRAG2 IRAK2 IRAK3 IRGQ IRS2 ITGA4 ITGAM ITGAX ITGB1BP1 ITGB7 ITLN1 ITPA ITPK1 IVNS1ABP JAG1 JAKMIP2 JARID2 JDP2 JMJD1C JUN JUNB KBTBD11 KBTBD2 KBTBD3 KCNE3 KCNH7 KCNJ15 KCNJ2 KCTD12 KCTD15 KCTD2 KIAA0232 KIAA0513 KIAA0586 KIF13A KIF1B KIF27 KIF5B KIF5C KLF12 KLF4 KLF8 KLHDC3 KLHDC4 KLHL15 KLHL2 KLHL21 KLHL22 KLHL27 KLHL6 KLHL8 KLRB1 KLRF1 KLRG1 KREMEN1 KREMEN2 KRIT1 KRT23 KRTCAP2 KYNU L3MBTL2 LACTB LACTB2 LAG3 LAMA2 LAMB1 LAMB2 LAMP2 LAPTM5 LARS2 LAS1L LAT LAT2 LATS2 LAX1 LBH LCK LCMT1 LCMT2 LCN2 LCP2 LDLRAP1 LEO1 LFNG LGALS9 LHFPL2 LHX1 LIAS LIF LIG3 LILRA1 LILRA2 LILRA5 LILRA6 LILRB1 LILRB2 LILRB3 LIMA1 LIME1 LIMK2 LIN7A LIN7B LIN9 LIPT1 LITAF LMLN LMO2 LMTK1 LMTK2 LONRF1 LOXL3 LPL LRCH3 LRFN3 LRG1 LRIG2 LRPPRC LRRC19 LRRC20 LRRC25 LRRC3 LRRC32 LRRK1 LRRK2 LSM11 LSM2 LSM5 LSM7 LSM8 LSS LST1 LTB LTB4R LTBR LTF LTK LUC7L LY6G6C LY9 LY96 LYAR LYN LYZ LZTFL1 LZTR1 MACF1 MAD1L1 MAF MAFB MAFF MAFG MAGEE1 MAN1C1 MAN2A2 MANEA MANSC1 MAP1LC3A MAP1LC3B MAP3K11 MAP3K2 MAP3K5 MAP3K8 MAP4K1 MAPK14 MAPK6 MAPKAPK2 MAPRE1 MARCKS MARCO MARS2 MAT2A MATK MBD6 MBTPS2 MCCC1 MCCC2 MCEE MCEMP1 MCL1 MCM3 MCOLN1 MCOLN3 MCTP1 MCTP2 MCTS1 MDC1 MDFIC MDH1 MECR MEF2A MEF2D MEFV MERTK MEST METAP1 METRNL METTL1 METTL3 METTL5 METTL6 MFGE8 MFHAS1 MFNG MGA MGAM MGMT MGP MGRN1 MGST1 MGST3 MICAL2 MIDN MIER1 MIF MINPP1 MIPEP MIS12 MLF2 MLKL MLLT10 MLLT11 MLLT6 MMAB MMACHC MME MMP25 MMP8 MMP9 MMRN2 MNAT1 MNDA MNT MOCS2 MON1A MORC2 MORC4 MPEG1 MPHOSPH9 MPI MPO MPP1 MPPE1 MPST MPV17 MPZL1 MRFAP1L1 MRPL11 MRPL14 MRPL15 MRPL17 MRPL18 MRPL24 MRPL27 MRPL34 MRPL35 MRPL38 MRPL4 MRPL42 MRPL43 MRPL44 MRPL45 MRPL46 MRPL49 MRPL50 MRPL51 MRPS10 MRPS11 MRPS14 MRPS16 MRPS17 MRPS18B MRPS18C MRPS21 MRPS23 MRPS25 MRPS26 MRPS28 MRPS30 MRPS31 MRPS33 MRPS5 MRPS6 MRPS9 MRRF MS4A1 MS4A4A MS4A6A MSH2 MSRA MSRB3 MSTO1 MSX2 MT1E MT1H MTA3 MTAP MTCP1 MTG1 MTMR10 MTMR2 MTMR3 MTMR6 MTNAP1 MTR MTX2 MUTYH MVP MX2 MXD1 MXD3 MYBPC3 MYC MYCBP2 MYCBPAP MYD88 MYG1 MYL5 MYLIP MYO5A MYO7A MYO9A MYO9B NADK NADSYN1 NAPG NARF NARS2 NAT10 NAT9 NBEA NBEAL2 NBN NCALD NCF1 NCF2 NCF4 NCOA1 NCOA4 NCOA5 NCR3 NDEL1 NDST1 NDUFA11 NDUFA8 NDUFA9 NDUFB1 NDUFB8 NDUFS4 NDUFV3 NECAP1 NEFH NEK1 NENF NEU1 NFAM1 NFATC3 NFE2 NFE2L2 NFE2L3 NFIB NFIL3 NFKB2 NFKBIA NFKBIB NFKBIE NFKBIZ NFX1 NHLRC2 NICN1 NIF3L1 NINJ1 NIPA1 NIPSNAP1 NKG7 NLGN3 NME1 NMT1 NMT2 NMU NOC3L NOG NOS3 NOSIP NOTCH1 NPAT NPEPL1 NPL NQO1 NR1H2 NR2C1 NR3C2 NR4A1 NR4A2 NR4A3 NRBF2 NRBP1 NRG1 NRGN NRIP1 NSDHL NSFL1C NSMAF NSUN2 NT5DC1 NT5E NTHL1 NTNG2 NUBP1 NUBP2 NUBPL NUCLEOLIN NUDCD3 NUDT9 NUP133 NUP210 NUP214 NUP43 NUP62 NUP88 NUP98 NVL NXF3 OAS1 OAS2 ODF2L OGFOD1 OGFRL1 OGG1 OGN OLFM4 OLR1 OMA1 OMD OPLAH OR13C4 ORM1 ORMDL2 OS9 OSBPL10 OSBPL1A OSBPL3 OSCAR OSGEPL1 OSM OXCT1 OXER1 P2RX1 P2RX7 P2RY13 P2RY2 P2RY8 PA2G4 PACSIN2 PADI2 PADI4 PAFAH1B2 PAFAH2 PAICS PAK1 PAK1IP1 PAK3 PANX2 PAQR6 PAQR8 PARN PARP1 PARP15 PBX2 PCBD1 PCCA PCF11 PCGF6 PCMT1 PCYOX1 PDCD5 PDCD6 PDCD6IP PDE4B PDE4D PDE6B PDE6H PDE7A PDGFC PDHA1 PDHB PDK4 PDLIM7 PDP2 PDSS2 PDZD4 PDZD8 PECAM1 PELI1 PELI2 PELO PELP1 PEPD PEX10 PEX11B PEX26 PEX3 PEX5 PFKFB2 PFKFB3 PFKFB4 PFKP PGBD2 PGD PGK1 PGLYRP1 PGM2L1 PGM3 PHACTR1 PHACTR2 PHACTR4 PHB1 PHC2 PHF12 PHF20 PHF21A PHPT1 PHYH PI3 PIGC PIGF PIGL PIGM PIGN PIGO PIK3C2B PIK3R5 PILRA PIM3 PIN4 PITPNC1 PITRM1 PJA1 PLA2G12A PLA2G7 PLAC8 PLAGL1 PLAU PLAUR PLB1 PLCG1 PLCG2 PLD2 PLEK PLEKHA1 PLEKHA5 PLEKHA8 PLEKHB1 PLEKHM1 PLEKHM2 PLK2 PLK3 PLOD1 PLRG1 PLSCR1 PLSCR4 PLXDC2 PLXNA2 PMAIP1 PNMA1 PNOC PNPLA4 PNPO PNRC1 POGK POLB POLD2 POLE2 POLH POLR1B POLR1H POLR2H POLR2I POLR3A POLR3B POLR3C POLR3K POLRMT POMGNT1 POMT1 POP1 POP4 POP5 POSTN POU2F2 PPA1 PPARA PPARGC1B PPAT PPCDC PPIE PPIF PPIL3 PPM1D PPM1K PPP1R13B PPP1R15A PPP1R3B PPP2R2B PPP2R5A PPP3CB PPP4R1 PRAM1 PRDM1 PRDM13 PRDX1 PREPL PREX1 PRF1 PRIM1 PRKAB2 PRKCD PRMT1 PRMT2 PRMT2IP PRMT7 PROK2 PROS1 PRPF19 PRPS1 PRPSAP1 PRPSAP2 PRR3 PRR5 PRRG4 PRRT3 PRSS35 PSAP PSMA5 PSMB2 PSMC5 PSMD1 PTAFR PTCD2 PTEN PTER PTGDR PTGER2 PTGES PTGR3 PTGS1 PTGS2 PTK2B PTP4A1 PTPN12 PTPN13 PTPN4 PTPN9 PTPRCAP PTPRE PTPRF PTPRG PTX3 PURA PUS1 PUS7 PUS7L PVR PWP1 PXMP4 PXN PYGL PYGO2 PYHIN1 PZP QDPR QKI QPCT QTGAL QTRT1 RAB11FIP1 RAB11FIP3 RAB1A RAB20 RAB24 RAB31 RAB32 RAB33A RAB3D RAB43 RAB5A RAB5C RAB8B RABEP1 RABGEF1 RAC1 RAD17 RAD50 RAD51C RAD54B RAE1 RAF1 RALB RAMP2 RANBP1 RAP2B RAP2C RARG RASGEF1B RASGRP4 RASSF4 RASSF5 RASSF7 RB1CC1 RBBP9 RBL1 RBM12B RBM23 RBM28 RBM33 RBM4B RBM6 RBM7 RBP7 RCCD1 RCN3 RCOR1 REL RELB RENBP REPS2 RERE REXO2 RFPL2 RFPL3 RFX1 RFX5 RGS1 RGS16 RGS2 RHBDD2 RHEBL1 RHOB RHOC RHOF RHOG RHOJ RIC8B RIGI RILP RIN2 RIOK2 RIOK3 RIT1 RLF RLN1 RLN2 RNASE1 RNASE2 RNASE3 RNASE4 RNASEH2A RNF10 RNF103 RNF13 RNF130 RNF138 RNF14 RNF141 RNF157 RNF166 RNF170 RNF175 RNF24 RNF8 RNPEP RORC RPA1 RPA2 RPA3 RPAP1 RPE RPGR RPH3A RPL19 RPL30 RPL35 RPL36 RPL6 RPL7L1 RPL8 RPP38 RPP40 RPS23 RPS27A RPS28 RPS3 RPS4Y1 RPS5 RPUSD1 RPUSD2 RPUSD3 RPUSD4 RRAGD RRAS2 RSL1D1 RTN1 RTN3 RTN4 RTN4IP1 RTN4R RTP4 RUSF1 RUVBL1 RXRA RYBP S100A12 S100A16 S100A8 S100A9 S100P SAC3D1 SAE1 SAMD3 SAMSN1 SAP30 SAR1A SARM1 SARS2 SATB1 SATB2 SBF2 SBK1 SCAMP1 SCAMP3 SCARA3 SCARF1 SCML1 SCNN1B SCO1 SCOC SCPEP1 SCRN1 SDAD1 SDC2 SDHA SDHC SEC14L1 SEC23IP SEC61G SECTM1 SEH1L SEMA3F SEMA4A SENP2 SERGEF SERPINA1 SERPINA5 SERPINB1 SERPINB2 SERPINB8 SERPINF1 SERPING1 SERPINI1 SERTAD2 SERTAD3 SESN2 SESN3 SESTD1 SETBP1 SETD6 SF3A3 SF3B3 SFI1 SFN SFXN2 SFXN5 SGPP1 SH2D1A SH3GLB1 SH3TC1 SH3YL1 SHKBP1 SHPRH SHQ1 SIAH1 SIDT1 SIGLEC10 SIGLEC5 SIGLEC7 SIGLEC9 SIPA1L1 SIPA1L2 SIRPB1 SIRPD SIRT4 SIRT5 SIT1 SKIC8 SKIL SLA SLAMF1 SLAMF6 SLAMF7 SLC11A1 SLC12A6 SLC12A9 SLC15A3 SLC15A4 SLC16A10 SLC16A5 SLC16A6 SLC19A2 SLC1A3 SLC22A15 SLC22A16 SLC22A4 SLC24A4 SLC25A15 SLC25A17 SLC25A19 SLC25A22 SLC25A25 SLC25A3 SLC25A34 SLC25A37 SLC26A11 SLC26A8 SLC29A3 SLC2A3 SLC30A1 SLC30A5 SLC31A2 SLC33A2 SLC35A2 SLC35A4 SLC35C1 SLC36A1 SLC37A4 SLC39A11 SLC3A1 SLC41A1 SLC41A3 SLC43A1 SLC43A2 SLC45A1 SLC45A4 SLC4A7 SLC5A9 SLC6A16 SLC6A6 SLC7A1 SLC7A5 SLC7A6 SLC7A6OS SLC8A1 SLC9A1 SLC9A8 SLC9D1 SLCO3A1 SLCO4C1 SLFN5 SLPI SLU7 SMAD1 SMAD3 SMARCA4 SMARCAD1 SMARCAL1 SMARCC1 SMARCD3 SMCHD1 SMNDC1 SMOX SMPDL3A SMYD2 SMYD3 SNAI1 SNAPC3 SNAPC5 SND1 SNN SNRK SNRPD2 SNX10 SNX9 SOCS1 SOCS2 SOCS3 SORL1 SORT1 SOS1 SOS2 SOX13 SOX4 SP3 SP4 SPAG8 SPAG9 SPARC SPARCL1 SPATA13 SPATA2 SPATA6 SPATA7 SPCS3 SPHK2 SPI1 SPIB SPIN3 SPINK2 SPON1 SPOP SPP1 SPRING1 SPSB1 SPTAN1 SPTY2D1 SRM SRP68 SRPK1 SRPRB SRXN1 SSH1 SSH2 SSPN SSR4 SSRP1 ST3GAL3 ST3GAL4 ST3GAL5 ST3GAL6 ST6GAL1 ST6GALNAC2 ST8SIA1 STAB1 STAC3 STAMBPL1 STARD7 STAT3 STEAP4 STK17B STOML3 STON1 STRBP STRN4 STT3A STX10 STX11 STX8 STXBP2 SUGT1 SULF1 SULF2 SULT1B1 SUPT3H SYAP1 SYK SYN2 SYT11 SYTL2 SYTL3 TAB3 TACC1 TACC3 TAF13 TAF15 TAF1B TAF5 TAGAP TAL1 TALDO1 TANK TARP TAS2R14 TASP1 TATDN2 TBC1D2 TBCA TBXAS1 TCEA2 TCEA3 TCEAL1 TCEAL3 TCF12 TCF3 TCF7 TCF7L2 TCIRG1 TCL1A TCN1 TCN2 TDRD9 TDRKH TEX10 TEX264 TFB1M TFDP1 TFE3 TFEC TFPI TGFBR1 TGFBR2 TGIF2 TGM2 TGM3 THAP11 THBD THBS1 THEM4 THNSL1 THYN1 TIA1 TIE1 TIMD4 TIMM17B TIMM22 TIMM9 TIMP2 TIPE1 TKT TLE3 TLE4 TLK2 TLN1 TLR2 TLR3 TLR4 TLR6 TLR8 TM4SF1 TM6SF1 TMC6 TMC8 TMCC3 TMED9 TMEM101 TMEM106B TMEM109 TMEM116 TMEM117 TMEM119 TMEM127 TMEM14B TMEM18 TMEM39B TMEM41A TMEM54 TMEM60 TMEM63A TMEM88 TMEM97 TMF1 TMPRSS3 TMTC4 TNFAIP2 TNFAIP3 TNFAIP6 TNFRSF10A TNFRSF10B TNFRSF10C TNFRSF12A TNFRSF25 TNFRSF8 TNFSF13 TNFSF14 TNFSF8 TNIK TNK1 TNNI2 TNNT1 TNNT3 TNPO2 TNRC6C TNS1 TOB2 TOLLIP TOM1 TOMM34 TOMM40 TOP2B TOPORS TP53 TP53BP2 TP53I3 TP53INP1 TP53INP2 TP53RK TPD52L2 TPI1 TPM3 TPST1 TRADD TRAF3IP3 TRAF5 TRAM2 TRAP1 TRAPPC2 TRAT1 TRDN TREM1 TREML2 TREML4 TRIB1 TRIB2 TRIM2 TRIM25 TRIM32 TRIM35 TRIM44 TRIM46 TRIM47 TRIM52 TRIM61 TRIM68 TRIM9 TRIP11 TRNT1 TRPM6 TRPS1 TRPV2 TRRAP TRUB2 TSC22D2 TSC22D3 TSEN2 TSEN34 TSEN54 TSFM TSLIG3B TSPAN16 TSPAN32 TSPAN5 TSR1 TST TTC12 TTC13 TTC16 TTC17 TTC4 TTC5 TTLL1 TUBG2 TUBGCP5 TUFT1 TULP2 TULP3 TXLNA TYK2 TYROBP TYSND1 TYW2 U2AF1 UBAP1 UBASH3A UBE2B UBE2D3 UBE2D4 UBE2L6 UBE2T UBL4A UBN1 UBQLN4 UBTD1 UCHL3 UCHL5 UFC1 UGDH ULK1 UMPS UNC119 UPB1 UPF3A UPP1 USF2 USP11 USP13 USP18 USP21 USP32 USP37 USP4 USP9Y UST UTY UXT VAMP3 VASP VAV3 VDAC1 VDAC3 VDR VEGFB VENTX VEPH1 VEZT VGLL4 VILL VIPR1 VKORC1 VKORC1L1 VNN1 VNN2 VPREB3 VPS13A VPS33A VPS36 VPS37B VPS37C VPS52 VSIG1 VSIG4 VWF WBP2 WDFY3 WDR12 WDR26 WDR35 WDR4 WDR46 WDR48 WDR54 WDR59 WDR6 WDR7 WDR77 WNT10B WNT11 WSB1 WTAP WWP1 XBP1 XPO6 XPOT XRCC5 XRN2 XYLT2 YIF1A YIPF1 YKT6 YOD1 YPEL1 YPEL5 YRDC YTHDC1 YTHDF3 YWHAQ ZAP70 ZBTB3 ZBTB4 ZBTB40 ZBTB9 ZC3H12B ZC3H6 ZC3HC1 ZCCHC17 ZCCHC2 ZCCHC7 ZDHHC14 ZDHHC16 ZDHHC17 ZDHHC18 ZDHHC19 ZDHHC20 ZDHHC3 ZFAND1 ZFAND2A ZFAND3 ZFP3 ZFP36 ZFP90 ZFPL1 ZFY ZFYVE1 ZFYVE16 ZFYVE19 ZFYVE28 ZKSCAN1 ZMYM6 ZMYND11 ZMYND15 ZMYND19 ZNF132 ZNF133 ZNF140 ZNF141 ZNF16 ZNF169 ZNF17 ZNF185 ZNF2 ZNF202 ZNF22 ZNF224 ZNF232 ZNF234 ZNF235 ZNF239 ZNF264 ZNF281 ZNF284 ZNF3 ZNF30 ZNF32 ZNF326 ZNF329 ZNF331 ZNF337 ZNF347 ZNF382 ZNF404 ZNF419 ZNF420 ZNF426 ZNF431 ZNF438 ZNF439 ZNF44 ZNF467 ZNF480 ZNF485 ZNF491 ZNF500 ZNF512 ZNF514 ZNF516 ZNF519 ZNF526 ZNF529 ZNF543 ZNF544 ZNF549 ZNF555 ZNF557 ZNF559 ZNF567 ZNF568 ZNF573 ZNF585A ZNF589 ZNF599 ZNF607 ZNF615 ZNF616 ZNF621 ZNF623 ZNF664 ZNF671 ZNF677 ZNF688 ZNF691 ZNF7 ZNF70 ZNF703 ZNF74 ZNF740 ZNF76 ZNF77 ZNF83 ZNF91 ZSCAN2 ZSWIM4 ZSWIM5 ZW10 ZYX ZZZ3
Column: 41598_2021_86207_MOESM10_ESM.xlsx-Additional_Tables_S7-Unnamed_1
Caption: Supplementary Table S7

Paper: PMC7988178
